Paper: PMC9648393
Gene lists read by software from the paper's tables and supplementary files (Rummagene). Names were converted to human gene symbols, whatever the organism studied; row order is not kept.

Column: CAC2-42-1226-s001.docx-0-Marker
Caption: This study used single‐cell mass cytometry with an optimized immune marker panel (Supplementary Table **S1**)  Supporting Information  Click here for additional data file
Genes (28): CCR6 CCR7 CD14 CD19 CD27 CD28 CD33 CD38 CD4 CD68 CD69 CD7 CD86 CD8A CEACAM8 CTLA4 CXCR3 CXCR5 ICOS IL3RA IL7R KLRB1 KLRG1 NCAM1 PTPRC SELL TBX21 TIGIT
